Paper: PMC8902079
Gene lists read by software from the paper's tables and supplementary files (Rummagene). Names were converted to human gene symbols, whatever the organism studied; row order is not kept.

Column: fimmu-13-838664.nxml--Target_gene
Caption: amount of mRNA was calculated using the 2−ΔΔCt method. Primer sequences were listed in **Table 2**  Primer sequences for qPCRFSP27PLIN1FASNSCDACADSACADMACADLACADVLHADHBACOX1CPT1ACPT1BRUNX2TRAPCathepsin KMMP9NFATc1ADAM8ATP6V0D2CD47CD36DC-STAMPCTLACTLCC/EBPβ
Genes (19): ACADL, ACADM, ACADS, ACADVL, ACOX1, ADAM8, ATP6V0D2, CD36, CD47, CIDEC, CPT1A, CPT1B, FASN, HADHB, MMP9, PLIN1, RUNX2, SCD, TRAP
